Source: Rummagene, which extracts columns of genes from supplementary tables. Genes are given as human symbols even where the study used another organism, and not in the table's order.

Genes (7): USE1, CENPX, DIO2, DIO3, ACKR2, MAB21L3, UBA7
Column: 41598_2018_Article_22902.nxml--Asymmetric_peptide_dendrimer
Caption: Table **2**  CMC, Z-ave and zeta potential of asymmetric peptide dendrimersD1D2D3D4D5D6D7D8D9D10D11D12

Paper: PMC5859181
